Gene lists read by software from the paper's tables and supplementary files (Rummagene). Names were converted to human gene symbols, whatever the organism studied; row order is not kept.

Genes (790): A1BG, AAAS, AADAC, ABCB9, ABHD14A, ABHD14A-ACY1, ABHD14B, ACY1, ADAM33, ADAM8, ADAR, ADCYAP1, ADSS1, AHSP, ALDH1A2, ALPL, ALS2CL, ALX4, ANK2, ANKLE1, ANKRD11, ANKRD35, ANKRD63, ANTKMT, APC, ARID1B, ARL6IP4, ARVCF, ASPG, ATP1A2, ATP2A2, ATP2C1, ATP6V0E2, ATR, AUP1, AUTS2, BAG1, BAG3, BCL11B, BECN1, BIRC7, BMP4, BMPR1A, BMPR2, BRAF, BTBD6, BUB3, C1orf35, C8orf74, CABLES2, CAMTA1, CARMIL3, CAV1, CBFB, CCDC116, CCDC142, CCDC15, CCDC78, CCL13, CCN1, CD160, CD164L2, CD1A, CD2AP, CDC73, CDKN1B, CDKN1C, CDKN2A, CDKN2B, CDKN2C, CDR2, CEP83, CFAP73, CFHR1, CFHR2, CFHR3, CFHR4, CHD2, CHD5, CHD7, CHRNA7, CHTF18, CIAO3, CIMIP5, CLCNKA, CLCNKB, CNTNAP3, COL18A1, COL1A1, COL1A2, COL2A1, COL3A1, COL5A1, COL6A1, COMT, COPS3, COPS5, COQ8A, CORO7, COX6B2, COXFA4L2, CPA1, CPA5, CPSF1, CREBBP, CRIP1, CRIP2, CRNN, CRX, CSAD, CSDC2, CSHL1, CTCF, CTNS, CTRB1, CTSA, CYP2A6, DDX54, DEFB103B, DEFB104B, DEFB105B, DEFB106B, DEFB107B, DEFB126, DEFB131A, DEFB4B, DES, DGAT1, DGCR6, DLL4, DMRT1, DMRT2, DNAJB8, DOK7, DPY19L2, DQX1, DRC10, DSG1, DSP, DTX1, DUOX1, DYRK1A, EAF2, ECEL1, EDN3, EEF1E1, EEF2K, EFCAB13, EFCC1, EFTUD2, EGR1, EHMT1, ELAVL4, ELOVL4, EME2, ENDOG, ENG, EP300, EPHA1, EPX, ERCC2, ERCC8, ERFE, ERLN, ESPNL, ETV6, EVX2, EXOSC4, EXT1, EYA1, EYA4, FAHD1, FAS, FBLN1, FBN1, FBXL18, FBXL6, FBXW7, FCGR2B, FCGR3A, FCGR3B, FCN3, FECH, FEN1, FES, FGF10, FGF3, FGF8, FGFR1, FKBP6, FLI1, FNDC11, FOXC1, FOXC2, FOXE3, FOXF1, FOXG1, FOXH1, FOXL2, FOXO1, FOXP1, FOXP2, FREY1, FRG1, FRMD1, FSCN2, FUT2, FZD4, GAL3ST2, GALK1, GALR1, GAREM2, GARIN5B, GATA3, GATA4, GATA6, GCH1, GCK, GCNT1, GDF5, GDNF, GFAP, GFRA4, GFUS, GH1, GH2, GHRL, GLB1L3, GLI2, GLI3, GLP1R, GLYCTK, GMPPA, GNAS, GNAT1, GNG13, GOLGB1, GP1BB, GPAA1, GPC1, GPR3, GPR32, GPT, GRIN2B, GRIN2C, GSDMD, GSE1, GSR, GTF2IRD1, GYPE, H2AX, H2BC26, H3-4, HAAO, HAGH, HAGHL, HBQ1, HDDC3, HELZ2, HGFAC, HGH1, HHIPL1, HIC1, HIP1R, HIRA, HMGA1, HNF1A, HNF4A, HNRNPCL1, HOXD11, HOXD12, HPS1, HR, HSPB7, HSPG2, HTRA2, ICAM2, ID2, IFNA7, IGF1, IGF1R, IGFALS, IGFBP6, IGFLR1, IGSF6, IGSF8, IL4R, IQCB1, IRF6, IRX1, ITGA10, ITGB4, ITGB7, JAG1, JMJD4, JMJD7-PLA2G4B, JMJD8, KANK1, KANSL1, KCNA5, KCNAB2, KCNE2, KCNH2, KCNQ2, KCNQ4, KCNT1, KCNV2, KCTD14, KHDRBS1, KIF11, KIFBP, KIFC2, KIR2DL1, KIR2DL3, KIR3DL1, KLF6, KLHL10, KLHL25, KLHL30, KMT2D, KRT5, LARGE2, LCE3D, LCE3E, LCN9, LDLRAD2, LEFTY1, LEMD3, LENG1, LHPP, LHX4, LILRA6, LILRB3, LIMK1, LIPE, LLGL2, LMAN1L, LMX1B, LPIN3, LPO, LRRC61, MAD2L1, MAGOHB, MAN2A2, MAP3K6, MAPK10, MARCHF10, MBL2, MC3R, MC4R, MCRIP2, MED13L, MED15, MEIG1, MEN1, MERTK, METRN, METTL26, MEX3D, MICA, MITF, MKS1, MLH1, MLLT3, MMRN2, MNX1, MOGS, MOSMO, MPO, MPZ, MROH6, MRPL23, MRPL28, MRPL34, MRPL43, MRPL55, MRPS34, MSH2, MSH6, MSLN, MSX1, MSX2, MYC, MYCN, MYF6, MYG1, MYH9, MYO15B, MYO1C, MZF1, NAPRT, NAT8, NCF1, NDST2, NDUFA3, NECAB2, NEU4, NEURL2, NF1, NF2, NFIA, NFRKB, NHERF1, NIPBL, NKX2-1, NKX2-5, NKX3-1, NLRP3, NMB, NME3, NOG, NOTCH1, NPAS3, NPC1L1, NPHP1, NPM1, NQO1, NR2F2, NR5A2, NRXN1, NSD1, NTAN1, NUBP2, NUDT14, NUDT17, NUP98, NUTM2G, OBSCN, OBSL1, ODAM, OGFOD2, OPA1, OPLAH, OR10AG1, OR2J2, OR4C11, OR4C6, OR4K1, OR4K2, OR4K5, OR4P4, OR4S2, OR52J3, OR52N5, OR5D14, OR5D18, OR5F1, OR5L2, OR5M10, OR6Y1, OSGIN1, OTOA, OTX2, OXER1, PAFAH1B1, PAFAH1B3, PANX1, PAPLN, PARP10, PAX1, PAX2, PAX3, PAX5, PAX6, PAX8, PAX9, PDZK1, PEX16, PFDN5, PGAP6, PGGHG, PHOX2B, PIK3R1, PIP, PITX1, PITX2, PITX3, PKD1, PKD2, PLA2G4B, PLBD2, PLCB2, PLEC, PLEKHG4B, PLGLB2, PLK4, PLTP, PMM1, PMP22, PNMT, POC1A, PODN, POLDIP2, POLR3C, POLR3E, POLR3H, PPARA, PPARG, PPM1M, PPP1R16A, PPP1R1B, PPP3CC, PRB1, PRC1, PRELID3A, PRKAA2, PRKAR1A, PRM1, PRM2, PROKR2, PROX1, PRR19, PRR27, PRR29, PRRT2, PSG1, PSG11, PSG2, PSG3, PSG4, PSG5, PSG6, PSG8, PSG9, PSRC1, PSTPIP1, PTCH1, PTCHD3, PTEN, PTPN11, PUM3, PYCR3, PYROXD2, RAB40C, RABAC1, RAE1, RAI1, RANGAP1, RASA1, RASAL1, RB1, RBBP8NL, RBPJ, RCCD1, RDH16, RECQL4, RECQL5, RELN, RET, RGPD2, RHOT2, RITA1, RLN2, RNASE3, RNF135, RNF187, RNF225, ROR2, RPL10L, RPRM, RPS24, RPS26, RPUSD1, RRBP1, RTKN, RTN4R, RUNX1, RUNX2, SALL1, SALL4, SAP30BP, SAR1B, SATB2, SBNO2, SCN1A, SCN2A, SCN4A, SDHC, SDHD, SDR42E2, SDS, SDSL, SEM1, SEMA4G, SETD5, SF1, SF3B4, SGSM2, SH2D3A, SH3YL1, SHANK3, SHARPIN, SHH, SHMT2, SHPK, SIGLEC1, SIX3, SIX6, SKA1, SKIDA1, SLC15A2, SLC19A1, SLC27A5, SLC2A1, SLC33A2, SLC39A4, SLC40A1, SLC45A1, SLC52A2, SLC5A3, SLC61A1, SLC66A3, SLC7A2, SLC8B1, SLCO1B1, SLCO1B3, SLCO1B3-SLCO1B7, SLFN11, SLFN12, SLX4, SMAD3, SMAD4, SMAD5, SMARCB1, SMARCC1, SMIM5, SMR3A, SNAP47, SNCA, SOAT2, SOCS1, SOFU1, SOHLH1, SOX10, SOX18, SOX2, SOX8, SOX9, SPAG11B, SPAST, SPATA25, SPATA2L, SPATA46, SPATC1, SPOUT1, SPR, SPRED1, SPTBN5, SRARP, SRGAP3, SRMS, ST6GALNAC6, ST7, STARD3, STAT5A, STAT5B, STING1, STK11, STUB1, STXBP1, SUMO1, SUZ12, SYCE1, SYNGAP1, SYTL1, TAGLN2, TAS2R39, TBC1D10C, TBX3, TBX5, TCAP, TCF12, TCF4, TCOF1, TEDC1, TERT, TEX22, TFAP2B, TFPT, TFRC, TGFB1, TGIF1, TIGD4, TIGD5, TLCD2, TLR9, TLX2, TMC4, TMC6, TMC8, TMEM121, TMEM145, TMEM190, TMEM198, TMEM238, TMEM54, TMEM63A, TMEM94, TMEM97, TMIE, TNFAIP1, TNIP2, TNNT3, TNS2, TNXB, TONSL, TOP3B, TP53, TP73, TPCN1, TPM1, TRIM17, TRIM52, TRIM7, TRPS1, TRPV5, TRPV6, TSC1, TSC2, TSEN54, TSPO, TSPOAP1, TTC31, TTLL12, TTLL2, TWIST1, U2AF1L4, UBE3A, UCP2, UNC45A, UNC93A, UPK3B, UQCRC2, USP35, VASN, VENTX, VHL, VMA12, VPS28, VPS9D1, VTN, VWA3A, WBP1, WDR24, WDR54, WDR73, WDR81, WDR90, WDR97, WFIKKN1, WNT2B, WT1, WTIP, XRCC5, YDJC, YWHAE, ZBTB42, ZBTB45, ZDHHC4, ZEB2, ZFP37, ZFP42, ZFTRAF1, ZIC2, ZMAT5, ZNF132, ZNF257, ZNF285, ZNF324B, ZNF335, ZNF415, ZNF446, ZNF467, ZNF468, ZNF497, ZNF526, ZNF552, ZNF559, ZNF584, ZNF586, ZNF699, ZNF705G, ZNF737, ZNF782, ZNF853, ZNF92, ZSCAN22, ZSWIM1, ZSWIM3, ZYX
Column: 41467_2018_4552_MOESM3_ESM.xlsx-Sheet1-Supplementary_Data_1_Training_genes_used_for_random_forest_model
Caption: of epigenomic modifications, we compiled a list of 287 known HIS genes (Supplementary Data **1**)  Supplementary Data 1

Genes (803): A1BG, AAAS, AADAC, ABCB9, ABHD14A, ABHD14A-ACY1, ABHD14B, ACY1, ADAM33, ADAM8, ADAR, ADCYAP1, ADSS1, AHSP, ALDH1A2, ALPL, ALS2CL, ALX4, ANK2, ANKLE1, ANKRD11, ANKRD35, ANKRD63, ANTKMT, APC, ARHGAP11B, ARID1B, ARL6IP4, ARVCF, ASPG, ATP1A2, ATP2A2, ATP2C1, ATP6V0E2, ATR, AUP1, AUTS2, BAG1, BAG3, BCL11B, BECN1, BIRC7, BMP4, BMPR1A, BMPR2, BRAF, BTBD6, BUB3, C1orf35, C2orf81, C8orf74, CABLES2, CAMTA1, CARMIL3, CAV1, CBFB, CCDC116, CCDC142, CCDC15, CCDC78, CCL13, CCN1, CD160, CD164L2, CD1A, CD2AP, CDC73, CDKN1B, CDKN1C, CDKN2A, CDKN2B, CDKN2C, CDR2, CEP83, CFAP73, CFHR1, CFHR2, CFHR3, CFHR4, CHD2, CHD5, CHD7, CHRNA7, CHTF18, CIAO3, CIMIP5, CLCNKA, CLCNKB, CNTNAP3, COL18A1, COL1A1, COL1A2, COL2A1, COL3A1, COL5A1, COL6A1, COMT, COPS3, COPS5, COQ8A, CORO7, COX6B2, COXFA4L2, CPA1, CPA5, CPSF1, CREBBP, CRIP1, CRIP2, CRNN, CRX, CSAD, CSDC2, CSHL1, CTCF, CTNS, CTRB1, CTSA, CYP2A6, DDX54, DEFB103B, DEFB104B, DEFB105B, DEFB106B, DEFB107B, DEFB126, DEFB131A, DEFB4B, DES, DGAT1, DGCR6, DLL4, DMRT1, DMRT2, DNAJB8, DOK7, DPY19L2, DQX1, DRC10, DSG1, DSP, DTX1, DUOX1, DYRK1A, EAF2, ECEL1, EDN3, EEF1E1, EEF2K, EFCAB13, EFCC1, EFTUD2, EGR1, EHMT1, ELAVL4, ELOVL4, EME2, ENDOG, ENG, EP300, EPHA1, EPX, ERCC2, ERCC8, ERFE, ERLN, ESPNL, ETV6, EVX2, EXOSC4, EXT1, EYA1, EYA4, FAHD1, FAS, FBLN1, FBN1, FBXL18, FBXL6, FBXW7, FCGR2B, FCGR3A, FCGR3B, FCN3, FECH, FEN1, FES, FGF10, FGF3, FGF8, FGFR1, FKBP6, FLI1, FNDC11, FOXC1, FOXC2, FOXE3, FOXF1, FOXG1, FOXH1, FOXL2, FOXO1, FOXP1, FOXP2, FREY1, FRG1, FRMD1, FSCN2, FUT2, FZD4, GAL3ST2, GALK1, GALR1, GAREM2, GARIN5B, GAS2L2, GATA3, GATA4, GATA6, GCH1, GCK, GCNT1, GDF5, GDNF, GFAP, GFRA4, GFUS, GH1, GH2, GHRL, GLB1L3, GLI2, GLI3, GLP1R, GLYCTK, GMPPA, GNAS, GNAT1, GNG13, GOLGB1, GP1BB, GPAA1, GPC1, GPR3, GPR32, GPT, GRIN2B, GRIN2C, GSDMD, GSE1, GSR, GTF2I, GTF2IRD1, GYPE, H2AX, H2BC26, H3-4, HAAO, HAGH, HAGHL, HBQ1, HDDC3, HELZ2, HGFAC, HGH1, HHIPL1, HIC1, HIP1R, HIRA, HMGA1, HNF1A, HNF1B, HNF4A, HNRNPCL1, HOXD11, HOXD12, HPS1, HR, HSPB7, HSPG2, HTRA2, ICAM2, ID2, IFNA7, IGF1, IGF1R, IGFALS, IGFBP6, IGFLR1, IGSF6, IGSF8, IL4R, IQCB1, IRF6, IRX1, ITGA10, ITGB4, ITGB7, JAG1, JMJD4, JMJD7-PLA2G4B, JMJD8, KANK1, KANSL1, KCNA5, KCNAB2, KCNE2, KCNH2, KCNQ2, KCNQ4, KCNT1, KCNV2, KCTD14, KHDRBS1, KIF11, KIFBP, KIFC2, KIR2DL1, KIR2DL3, KIR3DL1, KLF6, KLHL10, KLHL25, KLHL30, KMT2D, KRT5, LARGE2, LCE3D, LCE3E, LCN9, LDLRAD2, LEFTY1, LEMD3, LENG1, LHPP, LHX4, LILRA6, LILRB3, LIMK1, LIPE, LLGL2, LMAN1L, LMX1B, LPIN3, LPO, LRRC61, MAD2L1, MAGOHB, MAN2A2, MAP3K6, MAPK10, MARCHF10, MBL2, MC3R, MC4R, MCRIP2, MED13L, MED15, MEIG1, MEN1, MERTK, METRN, METTL26, MEX3D, MICA, MITF, MKS1, MLH1, MLLT3, MMRN2, MNX1, MOGS, MOSMO, MPO, MPZ, MROH6, MRPL23, MRPL28, MRPL34, MRPL43, MRPL55, MRPS34, MSH2, MSH6, MSLN, MSX1, MSX2, MYC, MYCN, MYF6, MYG1, MYH9, MYO15B, MYO19, MYO1C, MZF1, NAPRT, NAT8, NCF1, NDST2, NDUFA3, NECAB2, NEU4, NEURL2, NF1, NF2, NFIA, NFRKB, NHERF1, NIPBL, NKX2-1, NKX2-5, NKX3-1, NLRP3, NMB, NME3, NOG, NOTCH1, NPAS3, NPC1L1, NPHP1, NPM1, NQO1, NR2F2, NR5A2, NRXN1, NSD1, NTAN1, NUBP2, NUDT14, NUDT17, NUDT18, NUP98, NUTM2G, OBSCN, OBSL1, ODAM, OGFOD2, OPA1, OPLAH, OR10AG1, OR2J2, OR4C11, OR4C6, OR4K1, OR4K2, OR4K5, OR4P4, OR4S2, OR52J3, OR52N5, OR5D13, OR5D14, OR5D18, OR5F1, OR5L1, OR5L2, OR5M10, OR6Y1, OSGIN1, OTOA, OTX2, OXER1, PAFAH1B1, PAFAH1B3, PANX1, PAPLN, PARP10, PAX1, PAX2, PAX3, PAX5, PAX6, PAX8, PAX9, PCGF2, PDZK1, PEX16, PFDN5, PGAP6, PGGHG, PHOX2B, PIK3R1, PIP, PITX1, PITX2, PITX3, PKD1, PKD2, PLA2G4B, PLBD2, PLCB2, PLEC, PLEKHG4B, PLGLB2, PLK4, PLTP, PMM1, PMP22, PNMT, POC1A, PODN, POLDIP2, POLR3C, POLR3E, POLR3H, PPARA, PPARG, PPM1M, PPP1R16A, PPP1R1B, PPP3CC, PRB1, PRC1, PRELID3A, PRKAA2, PRKAR1A, PRM1, PRM2, PROKR2, PROX1, PRR19, PRR27, PRR29, PRRT2, PRSS50, PSG1, PSG11, PSG2, PSG3, PSG4, PSG5, PSG6, PSG8, PSG9, PSRC1, PSTPIP1, PTCH1, PTCHD3, PTEN, PTPN11, PUM3, PYCR3, PYROXD2, RAB40C, RABAC1, RAE1, RAI1, RANGAP1, RASA1, RASAL1, RB1, RBBP8NL, RBPJ, RCCD1, RDH16, RECQL4, RECQL5, RELN, RET, RGPD2, RHOT2, RITA1, RLN2, RNASE3, RNF115, RNF135, RNF187, ROR2, RPL10L, RPRM, RPS17, RPS24, RPS26, RPUSD1, RRBP1, RTKN, RTN4R, RUNX1, RUNX2, SALL1, SALL4, SAP30BP, SAR1B, SATB2, SBNO2, SCN1A, SCN2A, SCN4A, SCX, SDHC, SDHD, SDR42E2, SDS, SDSL, SEMA4G, SETD5, SF1, SF3B4, SGSM2, SH2D3A, SH3YL1, SHANK3, SHARPIN, SHH, SHMT2, SHPK, SIGLEC1, SIX3, SIX6, SKA1, SKIDA1, SLC15A2, SLC19A1, SLC27A5, SLC2A1, SLC33A2, SLC39A4, SLC40A1, SLC45A1, SLC52A2, SLC5A3, SLC61A1, SLC66A3, SLC7A2, SLC8B1, SLCO1B1, SLCO1B3, SLFN11, SLFN12, SLX4, SMAD3, SMAD4, SMAD5, SMARCB1, SMARCC1, SMIM5, SMR3A, SNAP47, SNCA, SOAT2, SOCS1, SOFU1, SOHLH1, SOX10, SOX18, SOX2, SOX8, SOX9, SPAG11B, SPAST, SPATA25, SPATA2L, SPATA46, SPATC1, SPOUT1, SPR, SPRED1, SPTBN5, SRARP, SRGAP3, SRMS, ST6GALNAC6, ST7, STARD3, STAT5A, STAT5B, STING1, STK11, STUB1, STXBP1, SUMO1, SUZ12, SYCE1, SYNGAP1, SYTL1, TAGLN2, TAS2R39, TBC1D10C, TBX3, TBX5, TCAP, TCF12, TCF4, TCOF1, TEDC1, TERT, TEX22, TFAP2B, TFPT, TFRC, TGFB1, TGIF1, TIGD4, TIGD5, TLCD2, TLR9, TLX2, TMC4, TMC6, TMC8, TMEM121, TMEM145, TMEM190, TMEM198, TMEM238, TMEM54, TMEM63A, TMEM94, TMEM97, TMIE, TNFAIP1, TNIP2, TNNT3, TNS2, TNXB, TONSL, TOP3B, TP53, TP73, TPCN1, TPM1, TRIM17, TRIM52, TRIM7, TRPS1, TRPV5, TRPV6, TSC1, TSC2, TSEN54, TSPO, TSPOAP1, TTC31, TTLL12, TTLL2, TUBGCP5, TWIST1, U2AF1L4, UBE3A, UCP2, UNC45A, UNC93A, UPK3B, UQCRC2, USP35, VASN, VENTX, VHL, VMA12, VPS28, VPS9D1, VTN, VWA3A, WBP1, WDR24, WDR54, WDR73, WDR81, WDR90, WDR97, WFIKKN1, WNT2B, WT1, WTIP, XRCC5, YDJC, YWHAE, ZBTB42, ZBTB45, ZDHHC4, ZEB2, ZFP37, ZFP42, ZFTRAF1, ZIC2, ZMAT5, ZNF132, ZNF257, ZNF285, ZNF324B, ZNF335, ZNF415, ZNF446, ZNF467, ZNF468, ZNF497, ZNF526, ZNF552, ZNF559, ZNF584, ZNF586, ZNF699, ZNF705G, ZNF737, ZNF782, ZNF853, ZNF92, ZNHIT3, ZSCAN22, ZSWIM1, ZSWIM3, ZYX
Column: 41467_2018_4552_MOESM3_ESM.xlsx-Sheet1-Unnamed_2
Caption: of epigenomic modifications, we compiled a list of 287 known HIS genes (Supplementary Data **1**)  Supplementary Data 1

Paper: PMC5976622
